Paper: PMC8674242 (part 2 of 2)
Gene lists read by software from the paper's tables and supplementary files (Rummagene). Names were converted to human gene symbols, whatever the organism studied; row order is not kept.

Column: 42003_2021_2930_MOESM4_ESM.xlsx-Whole_wxome_FFPE-Gene
Caption: found in the breast tissue samples, were examined. The mutations were randomly selected from 3**1**  Supplementary Data 1
Genes (1418): A4GNT, AACS, AAMP, ABCA12, ABCA13, ABCA7, ABCC1, ABCC5, ABCC8, ABCE1, ABCG5, ABHD16B, ABTB1, ACAD9, ACADL, ACIN1, ACO2, ACOT12, ACOT8, ACOXL, ACP2, ACR, ACSL5, ACSM1, ACTL7B, ADAMTS16, ADAMTS2, ADAMTS4, ADAMTSL2, ADCY1, ADCY8, ADCYAP1R1, ADD2, ADGRB1, ADGRE2, ADGRF3, ADGRG2, ADGRL1, ADGRL3, ADGRV1, ADH1B, ADNP, ADORA1, ADRA1D, ADRA2C, ADSS1, AEBP1, AFAP1L1, AFG2A, AGAP2, AGAP5, AGBL1, AGO2, AGPAT4, AGTR2, AIRE, AKAP6, AKT3, ALDH1L1, ALDH4A1, ALDH8A1, ALPK3, ALS2, AMER1, AMOTL2, AMY2B, ANGPTL1, ANKEF1, ANKFN1, ANKRD13C, ANKRD17, ANKRD31, ANKRD45, ANKRD52, ANKRD6, ANKRD9, ANPEP, ANXA11, ANXA13, ANXA4, AOX1, AP1G1, APBA2, APBB3, APC, APCDD1, APCDD1L, APLP1, APOB, APOL3, AR, ARC, AREL1, ARFGEF2, ARFIP2, ARHGAP20, ARHGAP5, ARHGEF10L, ARHGEF15, ARHGEF18, ARHGEF38, ARID1A, ARL15, ARMCX2, ARSG, ARSJ, ARSK, AS3MT, ASAP3, ASB1, ASB2, ASIC2, ASS1, ASTN1, ASXL1, ATAD5, ATG16L1, ATG2A, ATP10A, ATP13A2, ATP13A3, ATP1A1, ATP2B3, ATP8B1, AUTS2, AVPR2, AXDND1, AXIN2, AXL, B3GAT1, B4GALNT1, BABAM2, BANP, BARD1, BARHL2, BAZ1B, BCL9, BDP1, BEST2, BFSP1, BLTP3A, BPI, BPIFB3, BPIFC, BRAF, BRAT1, BRD2, BRD4, BRIP1, BRS3, BSCL2, BTN2A1, BTN3A1, BUB1B, C1orf94, C20orf96, C2orf78, C4A, C4orf17, C5orf47, C5orf63, C6orf132, C6orf163, CACNA1A, CACNA1B, CACNA1E, CACNB1, CACNB3, CALCR, CALCRL, CAMK4, CAMTA1, CAP2, CAPN12, CAPN6, CARD11, CARD9, CARS1, CATSPER4, CBFA2T3, CBLB, CBLN2, CBX6, CCBE1, CCDC150, CCDC154, CCDC171, CCDC177, CCDC33, CCDC39, CCDC60, CCIN, CCL1, CCNY, CD1D, CD300LF, CD93, CDC20, CDC42EP2, CDC5L, CDH10, CDH11, CDH12, CDH18, CDH8, CDK18, CDK4, CDK5RAP2, CDKL4, CDKN1A, CDKN2A, CDR2L, CEBPG, CECR2, CELF2, CELF6, CENPE, CEP162, CEP170, CEP76, CERS4, CFAP57, CFAP65, CFAP99, CFH, CGGBP1, CHAF1A, CHAT, CHD1L, CHD4, CHMP6, CHPF, CHRD, CHRNB2, CHST12, CLCN4, CLCN5, CLEC14A, CLIC1, CLPTM1, CLTCL1, CLVS2, CMBL, CNBD1, CNGB3, CNKSR2, CNKSR3, CNNM3, CNPY3, COA8, COG5, COL11A1, COL11A2, COL13A1, COL14A1, COL15A1, COL19A1, COL1A2, COL21A1, COL3A1, COL4A3, COL4A4, COL4A6, COL6A3, COL6A5, COL7A1, COPS6, COPS7A, COPS9, COQ9, CORIN, COX7A2, CPA3, CPAMD8, CPAP, CPEB1, CPNE7, CRACD, CRACDL, CRB2, CREBBP, CREBZF, CRIPTO, CRMP1, CSDE1, CSF3R, CSMD1, CSMD2, CSMD3, CT47B1, CTDSP1, CTHRC1, CTNNA1, CUX1, CWC25, CXCL14, CXCR2, CYC1, CYP2A6, DAAM1, DAPK1, DAW1, DAZAP1, DBX2, DCC, DCHS1, DCLK1, DCT, DDRGK1, DDX21, DDX55, DEFB112, DEFB126, DENND3, DENND5B, DERL3, DFFB, DGKK, DHRS9, DHX9, DISP3, DLC1, DLG4, DLGAP3, DLL1, DLL4, DMD, DMRTA1, DMRTC2, DNAAF1, DNAH1, DNAH10, DNAH11, DNAH2, DNAH3, DNAI1, DNAJB13, DNAJB5, DNHD1, DNM1, DNM1L, DNMT3A, DOC2B, DOCK6, DOHH, DPP10, DPP3, DPYSL3, DRC11, DSCAML1, DSG1, DSG3, DUSP16, DUSP26, EBF3, EEF2K, EFNA4, EGF, EGR2, EHBP1, EHD3, EIF2AK2, EIF4E2, EIF5, ELAVL2, ELAVL4, ELF3, ELOA2, ELP5, ENG, ENO4, EP400, EPHA3, EPHA5, EPHA6, EPPK1, ERICH3, ERV3-1, ESD, ESPL1, ESPNL, ESX1, ETV4, EVC, EXOC3L1, EXOC3L2, EXOC6B, EXOC7, EXT1, EZHIP, F8, FADS3, FAM124B, FAM135B, FAM161A, FAM168B, FAM171B, FAM174A, FAM174B, FAM187B, FAM222A, FAM222B, FAM47A, FAM47C, FAM90A26, FAT1, FAT3, FAT4, FBL, FBLN1, FBLN2, FBN1, FBXL18, FBXL7, FBXO7, FBXW7, FCGR3A, FCRL4, FERMT1, FGD2, FGF10, FGF2, FGF23, FGF4, FGFR1, FGFR2, FH, FHAD1, FIGN, FILIP1L, FIZ1, FLNA, FLNB, FLNC, FLRT2, FLRT3, FLT4, FMNL2, FMO3, FMR1, FNDC7, FOLH1, FOXD4L5, FOXL2, FOXO4, FPGT-TNNI3K, FRA10AC1, FRG2C, FRMD4A, FRMPD3, FRY, FTMT, FTO, FXYD2, FZD10, GAB4, GABBR1, GABBR2, GABRA2, GABRA5, GABRB3, GABRG1, GABRG3, GAD2, GAL3ST1, GALNS, GARIN5B, GATC, GBF1, GCA, GCDH, GEMIN5, GFI1, GHDC, GIPC1, GIPC3, GKAP1, GLB1L3, GLCCI1, GLI2, GLRB, GLUD2, GMEB2, GNAS, GNL2, GOLGA6B, GPER1, GPR149, GPR158, GPR174, GPR50, GPRASP1, GPRC5A, GPSM1, GRB10, GREB1, GRIA4, GRID1, GRIK1, GRIN1, GRIN2A, GRIN3A, GRK1, GRK3, GRK6, GRM1, GRM3, GRM6, GRWD1, GSDME, GSS, GSX2, GTF3C1, GUCY1A1, GUCY2D, GUCY2F, H2AC14, H2AC21, H3-3A, H4C5, HAS2, HCAR2, HCN1, HEATR5B, HECTD1, HECTD4, HEPHL1, HERC4, HIBCH, HIF1AN, HINFP, HIPK3, HIVEP1, HIVEP3, HK2, HLA-DPB1, HLCS, HLX, HMCN2, HOXA3, HOXB2, HOXB3, HPSE, HROB, HS6ST3, HSD11B1L, HSD17B1, HSD3B7, HSPB2, HSPB7, HSPG2, HTR1E, HTR2B, HTR3D, HTT, HYDIN, IBSP, ICAM5, IFI27, IFIT5, IFRD2, IGSF9B, IKZF4, IL10RA, IL12A, IL1RAP, IL1RAPL2, INA, INPP5J, IPO8, IQCF6, IQSEC3, IRX3, IRX4, ISLR, ISM1, ITGA11, ITGA7, ITGA8, ITGA9, ITGBL1, ITIH1, ITIH5, ITPK1, IZUMO1R, JAG1, JAK3, JRKL, KANSL1L, KATNA1, KATNB1, KATNIP, KBTBD2, KCNA5, KCNC2, KCNJ12, KCNJ2, KCNJ4, KCNK10, KCNK16, KCNK5, KCNK9, KCNMA1, KCNN4, KCNS1, KCNT2, KCNV2, KCTD14, KCTD16, KCTD8, KDM3A, KDM4C, KHDC1, KIAA0513, KIAA0825, KIDINS220, KIF11, KIF13B, KIF21B, KIF26A, KIF2B, KIFC2, KIRREL1, KL, KLF2, KLF5, KLHDC8A, KLHL32, KLK11, KLK15, KMT2D, KNDC1, KPRP, KRAS, KRT2, KRT26, KRT33A, KRT34, KRT4, KRT6B, KRT6C, KRT71, KRT78, KRTAP13-4, KRTAP5-3, KY, L3MBTL3, LAMA1, LAMA2, LAMB3, LAMC3, LAMTOR4, LCE2C, LCN9, LCOR, LCT, LDHD, LENG8, LGALS13, LGALS3, LHPP, LIN28A, LIN7A, LINGO2, LLGL1, LMAN1L, LMF2, LMOD2, LMTK1, LONRF1, LONRF2, LOXHD1, LRATD1, LRFN2, LRFN5, LRP1, LRP1B, LRP2, LRRC14, LRRC15, LRRC4B, LRRC53, LRRC66, LRRC8E, LRRK1, LRRK2, LRRN1, LRRN3, LRRTM4, LRTM1, LRTM3, LSM14B, LY75-CD302, LYL1, LYPD5, MACF1, MACROH2A2, MAGEB3, MAGEC1, MAGEC2, MAGEC3, MAGI2, MAMLD1, MAN2A1, MAN2B1, MAP1A, MAP3K19, MAP3K20, MAP3K9, MAPK4, MAPRE3, MARK1, MAS1, MATK, MATR3, MAVS, MBD3L1, MC1R, MCF2, MCM10, MCMBP, MCOLN3, MDGA1, MDH1B, MECP2, MED12, MEGF11, MEGF8, MEIS1, MEX3B, MGA, MGAT3, MICB, MLLT10, MLLT6, MMUT, MN1, MOCS3, MON1B, MOV10L1, MOXD1, MPDZ, MPP1, MPP2, MRAP2, MRC1, MRGPRE, MROH2B, MROH8, MRPS2, MSANTD3, MSLN, MTAP, MTMR3, MTMR4, MTMR8, MTREX, MTUS2, MUC16, MUC17, MUC2, MUC5B, MVP, MYF5, MYH11, MYH7B, MYL5, MYLK, MYNN, MYO15A, MYO18A, MYO3A, MYO7A, MYOC, MYOD1, MYOM2, MYOZ2, N4BP2L1, NAA16, NAA25, NALF1, NANOS2, NASP, NAT14, NAV1, NAV3, NBAS, NCKAP1, NCOR2, NDE1, NDN, NDST3, NDUFS1, NDUFS3, NEB, NECAB2, NECAB3, NEDD4, NEK2, NES, NEU3, NEUROD4, NEUROG1, NFATC1, NFE2, NFE2L3, NHSL3, NIN, NINL, NKX1-1, NLRC4, NLRC5, NLRP14, NLRP9, NMD3, NOC2L, NOG, NOL8, NOS3, NOTCH1, NOTUM, NOX5, NPAP1, NPAS4, NPFFR2, NPHP4, NPTX2, NR1H3, NR2F1, NR4A2, NR4A3, NRAP, NRXN1, NRXN3, NSD1, NSF, NSL1, NSMF, NTRK1, NTSR1, NUCB2, NUDT15, NUP188, NUP205, NUP210, NUP50, NXN, NYAP2, OBSCN, OBSL1, OCA2, OGDHL, OLFM1, OPCML, OPLAH, OR10AG1, OR10H5, OR11H1, OR11H6, OR1J1, OR2A5, OR2AG1, OR4C12, OR4C16, OR4C6, OR4D6, OR4S2, OR51L1, OR51T1, OR51V1, OR52E5, OR52N5, OR56B1, OR5AP2, OR5AU1, OR5D13, OR5D14, OR6A2, OR7G3, OR8A1, OR8K3, OR9G4, OSBPL6, OSGEP, OSR1, OTOGL, OXR1, OXTR, P2RX7, P2RY13, P3H1, PAK5, PALS1, PANK1, PANK4, PANX2, PARP10, PAX8, PAXIP1, PCBP4, PCDH10, PCDH11X, PCDH15, PCDH19, PCDH20, PCDH8, PCDHA1, PCDHA13, PCDHA3, PCDHA5, PCDHA6, PCDHA8, PCDHAC2, PCDHB11, PCDHB12, PCDHB3, PCDHB7, PCDHGA12, PCDHGA5, PCDHGB1, PCDHGB4, PCDHGB7, PCDHGC3, PCIF1, PCLO, PCNX1, PCSK1, PCSK2, PCSK7, PCSK9, PDCD6IP, PDE1C, PDE2A, PDE4A, PDE4D, PDE9A, PDGFRA, PDLIM5, PDXK, PDYN, PDZD2, PDZD4, PDZD9, PECAM1, PEG3, PELO, PELP1, PFKFB2, PGA5, PGGHG, PGR, PHF3, PHGDH, PHLDA1, PHRF1, PIAS3, PIGG, PIK3CA, PIK3CB, PIK3CG, PIK3IP1, PIK3R4, PIP5K1C, PIWIL2, PIWIL4, PKD1, PKHD1, PKNOX1, PKP1, PKP4, PLA2G2A, PLA2G4F, PLCG2, PLCL1, PLD5, PLEC, PLEKHF1, PLEKHH3, PLIN4, PLPPR2, PLPPR3, PLPPR4, PLS1, PLSCR1, PLXNA3, PNMA8A, PNMA8B, PNPLA5, POFUT4, POLI, POLR1A, POLR2E, POLR3A, POM121L12, PORCN, POTEE, POTEF, POU1F1, PPAN-P2RY11, PPARGC1A, PPFIA1, PPM1H, PPP1R18, PPP1R37, PPP2R2C, PPP2R3A, PPP3CA, PRADC1, PRAG1, PRAME, PRAMEF11, PRAMEF12, PRAMEF2, PRDM10, PRDM11, PRDM15, PREX1, PREX2, PRKAR1B, PRKDC, PRPF31, PRPS1L1, PRR12, PRR23B, PRUNE2, PSD3, PSMA4, PSMA8, PSME4, PTBP1, PTCD1, PTEN, PTGDR2, PTGDS, PTGER4, PTGFR, PTPN21, PTPRK, PTPRN, PTPRQ, PTPRS, PTPRT, PTPRU, PUF60, PWWP2A, PXN, PYGM, PYROXD1, PZP, R3HDM1, RAB7B, RAD23A, RAPGEF2, RASGRF1, RASGRP1, RBFOX1, RBM20, RBM43, RBM45, RBSN, RDX, RELN, REM1, REN, RFPL4AL1, RFX4, RHOBTB2, RHOF, RHOXF2, RIF1, RIMBP2, RIMS2, RNF113A, RNF216, RNF217, ROBO1, ROBO2, ROCK1, RPL34, RPRD2, RPS6KA6, RPS6KB1, RPS6KC1, RRS1, RTEL1, RTL1, RUNX1T1, RUNX3, RWDD2B, RYR1, RYR2, SALL1, SALL2, SALL3, SAMD10, SBNO1, SCAF4, SCFD1, SCN11A, SCN1A, SCN2A, SCN3B, SDHAF3, SDK1, SDK2, SEC16A, SECISBP2L, SEL1L2, SEMA5B, SERPINB3, SETD1A, SETD1B, SETDB1, SETX, SEZ6L, SF1, SF3B3, SF3B4, SFMBT2, SGCD, SGMS2, SH2B2, SH2D4B, SHANK2, SHH, SHISA2, SHISA7, SHMT2, SHROOM2, SHROOM3, SI, SIGLEC12, SKA3, SLC10A2, SLC12A5, SLC13A4, SLC17A6, SLC19A1, SLC1A6, SLC22A11, SLC23A1, SLC24A5, SLC25A22, SLC25A48, SLC26A11, SLC26A9, SLC34A2, SLC35B4, SLC37A2, SLC38A10, SLC38A8, SLC44A3, SLC4A1AP, SLC5A3, SLC5A7, SLC6A20, SLC6A3, SLC75A1, SLC7A2, SLC7A8, SLC9A6, SLC9A7, SLFN11, SLIT2, SLITRK5, SMAD4, SNPH, SNX19, SNX29, SNX5, SOHLH1, SORBS2, SOX4, SOX6, SOX9, SP100, SP140, SPAG17, SPATA31A3, SPEF1, SPHK2, SPHKAP, SPOUT1, SPRR4, SPTA1, SPTBN4, SPTBN5, SRC, SRGAP3, SRRM4, SSC5D, ST6GAL2, STARD10, STC1, STIM1, STK24, STRA8, STRN4, STXBP5, SULT1A2, SUSD2, SUV39H1, SVEP1, SYNE1, SZT2, TAB1, TACR1, TACR2, TACR3, TAGAP, TAGLN3, TARP, TAS2R42, TBC1D32, TBC1D3H, TBR1, TBX1, TBX15, TCF3, TCF7L2, TDRD1, TDRD5, TDRKH, TELO2, TENM2, TENM3, TENM4, TERT, TESK2, TESMIN, TESPA1, TET3, TEX14, TEX15, TFDP1, TFG, TG, TGFBI, TGIF1, TH, THBS2, THSD7A, THSD7B, TIE1, TIGD6, TMC3, TMC6, TMEM117, TMEM121B, TMEM125, TMEM145, TMEM151B, TMEM185A, TMEM200C, TMEM237, TMEM255B, TMEM71, TMEM74, TMPRSS9, TMT1B, TNFAIP1, TNFRSF12A, TNN, TNRC18, TNS4, TOM1, TOP2B, TOP6BL, TOPORS, TP53, TP63, TPBG, TPPP2, TRAPPC9, TRHR, TRIM14, TRIM15, TRIM31, TRIM64C, TRIM71, TRIP4, TRPC4, TSC1, TSC2, TSC22D2, TSFM, TSHZ1, TSPAN31, TSPYL5, TTC24, TTC27, TTC6, TTI1, TTLL11, TTLL12, TTLL4, TTN, TUBB8, TUBE1, TULP1, TXNDC16, TYR, TYRP1, U2SURP, UBAP2, UBE4B, UBN2, UBQLN1, UBR2, UGT1A9, UHRF2, UNC13D, UNC5A, UNC5B, UNC80, UPF3A, USF3, USH1C, USH2A, USP11, USP19, USP2, USP27X, USP29, USP47, USP9X, UTY, VAV2, VEGFC, VEPH1, VIPR2, VMP1, VPS13A, VPS13B, VPS13C, VPS16, VSTM4, VWDE, WASHC5, WBP11, WDFY4, WDR33, WDR54, WDR87, WDR90, WDR97, WEE2, WFDC8, WFS1, WHRN, WIPF1, WNK1, WNK3, WNT4, WNT5A, XAB2, XDH, XIRP1, YIPF7, YLPM1, YTHDF3, YWHAG, YY1AP1, ZBED4, ZBTB1, ZBTB12, ZBTB37, ZBTB7A, ZC3H12C, ZC3H3, ZC3H7A, ZFHX2, ZFHX3, ZFHX4, ZFP36L2, ZFP37, ZFP92, ZFR2, ZIC1, ZKSCAN2, ZMIZ1, ZMYM6, ZNF106, ZNF19, ZNF264, ZNF304, ZNF311, ZNF316, ZNF324B, ZNF33A, ZNF385B, ZNF407, ZNF414, ZNF423, ZNF451, ZNF469, ZNF480, ZNF507, ZNF516, ZNF536, ZNF568, ZNF607, ZNF618, ZNF648, ZNF672, ZNF679, ZNF687, ZNF716, ZNF827, ZNF831, ZNF98, ZNFX1, ZRANB3, ZSCAN1, ZSCAN10, ZSCAN2, ZSCAN4, ZSCAN5B

Column: 42003_2021_2930_MOESM4_ESM.xlsx-Amplicon_sequencing-Gene; 42003_2021_2930_MOESM4_ESM.xlsx-Primer_sets_for_amplicon_seq-Gene
Caption: found in the breast tissue samples, were examined. The mutations were randomly selected from 3**1**  Supplementary Data 1
Genes (73): ACTN2, AIFM3, AKT1, AKT3, ALK, AMER1, APOLD1, ARHGAP35, ARID1B, BAP1, BBS2, BCL6, BRCA2, CACNA1D, CDC20, CDH1, CENPA, CIC, CNR1, CRKL, CSF3R, CXCR4, DDHD1, EPCAM, ESR1, FGFR1, FOXL2, GATA1, GATA3, GNAQ, H3-3A, IKZF1, KAT6A, KLF1, KMT2C, MAP2K4, MARCKS, MDC1, MDM2, MDM4, MYEOV, NCOR1, NFYA, NKX2-1, NTRK2, NUP93, PALB2, PARP1, PASK, PDGFRA, PIK3CA, PRKACA, PRKAR1A, PTPRD, RAD51B, RARA, RB1, RUNX1, SDHB, SHKBP1, SMARCD1, SOX9, SYK, TNFAIP3, TP53, TRAF2, TRAF3, TSC2, TTK, VAV1, VPS8, WT1, ZRSR2
